Paper: PMC11375136
Gene lists read by software from the paper's tables and supplementary files (Rummagene). Names were converted to human gene symbols, whatever the organism studied; row order is not kept.

Column: mmc1.xlsx-Control_vs_Butyric_acid-id; mmc1.xlsx-Control_vs_Butyric_acid-Name
Genes (2239): SLC38A4 TRPC4 AOAH RALY PLIN3 LOXL4 AQP3 IFI27L2 TLX2 ANKRD1 TMPRSS4 PLLP INPPL1 NOX1 UHRF1 ATP8B4 PDGFRA CFAP300 TMEM245 THYN1 PPP1R17 CNMD MEIG1 GEMIN8 RASGRP3 TMEM132D GIMAP8 COG1 SCEL CWH43 ACACB SLC6A14 NME3 FGFR3 HGF DNASE1L3 RBFOX3 ANKK1 PTPRN RUNDC3A SOX4 NOS1AP CEP126 SRCIN1 ANKRD55 SLIT1 NTRK3 FOXA2 WNT7A PRF1 CYP4A22 ZNF831 FGF13 ANO2 RRM2 SLC2A12 KLB UTS2 PRIMA1 RHO H4C2 KRT13 IGSF9B HES1 SULT1C3 EPB41L4B ADGRF4 MRGBP BCKDHB DZIP1L ABI3 P2RX3 TNFRSF11A AFAP1L1 LRIT1 EXTL1 C1QTNF4 PAPPA CADM2 ADAMTS17 DPF3 JPH1 WSCD1 GYG2 DSCAML1 PROM2 PTPRN2 EPHB1 ERBB3 CCNF TXNDC11 CHRNA6 NTNG1 HMMR PHF19 TDO2 FBXO31 TRAIP TMEM272 REC8 NEBL FHIT SIPA1L2 ARHGAP45 HMGB1 TMEM151B MB21D2 KHDRBS3 CYYR1 CENPI LRRC15 TUSC3 CDK2 FGF10 EML5 SLC7A4 GALNT14 GPR50 RFX8 PIGC TPTE CNTNAP5 PLCH1 CCKBR TOR1AIP2 DISP2 ARHGAP44 FOXN1 SPEF2 KIF11 LDB3 ELFN2 WNT5B GPAA1 ALDH8A1 JAG2 IKZF1 CFAP65 PRR22 ECE1 PEAK3 DGKG BEST1 GPX8 C5AR1 TANGO6 DUT DMBT1 CCDC40 ADAMTSL2 NPPA CACNA1I OR9Q1 WASF3 TRHDE CDK6 FGD3 MEGF11 GDA DUOX1 STON2 AEBP1 LYPD1 ABCA5 SLC4A11 IHO1 RASGRF2 LGALS3 PIK3CG SRRM3 TMEM67 CLCA2 GAMT TNN TCIM BNC2 CRIP1 KSR2 CD109 PCBD1 PACSIN1 CILP2 AVP ASCL2 PI15 PBX3 RIF1 AGRP NHLH1 GPRC5C CNGA4 DNAJC5B RASEF MBOAT1 TRMT2A ELF3 RIIAD1 TMEM9 PKMYT1 PCBP4 RTN4RL1 MSX1 ALG9 PRR15 DOCK8 SLC2A10 CLIC2 ZNF703 TESPA1 ATP2C2 PCSK1 GM2A GUCY2D EIF4E3 C11orf24 COL9A1 YPEL2 SYN3 BAIAP2 PRXL2A HOMER2 EXO1 CENPA ARPP21 RAB36 CFAP36 C10orf71 SPP2 EGLN3 C1QL1 MORN5 ARHGAP6 HPX CDH15 HOXD10 SYDE1 RASL11A PAMR1 HFM1 LRRC40 IGSF11 STEAP4 IGFBP7 STK32C TIMP3 ANXA8L1 CRB1 CSTA ZNF469 PLEK2 ACTN2 MFAP2 STARD9 TSTD1 VSNL1 CAPN6 NKAIN4 MARVELD2 TNFRSF13B HIP1 SH2B3 ITGB2 RAB19 CGRRF1 SLC9A9 CMTR2 CLCN2 NDC80 GABRG3 RHOBTB1 NGFR MIOX SBK1 COL6A3 FA2H BTBD18 SEMA3E DCX MUC4 GLRB CBARP SEMA3B MECR CACNA2D1 ITGA11 LIG1 MAD2L1BP PLEKHH1 HAUS3 TACC3 KCTD12 ZDHHC4 ABHD8 PKLR F2R ADRA1D C17orf78 RGS7 NLRX1 RETREG1 BCL6 TACR3 P4HA3 RAPGEF3 RNF43 SPINK2 CR1 CFD ASB14 TIE1 RRM1 H3C10 SMC4 CDC20 ADCYAP1R1 RAB3IP SH2D3C HECW1 RHOF RBM24 CDCP2 WSCD2 STK17A KCNA6 ZBBX SEPTIN14 HOXC13 NEIL2 UNC79 ST8SIA2 SMOC2 ABTB2 CLTCL1 CABP1 REEP1 INO80D KCNMB2 AHRR ERCC6L CDKN3 ERBB4 GEN1 EFCAB11 COL6A2 DOCK4 WHRN MSH6 RASSF2 FAM107A CPXM2 GLIPR1 XRCC5 GPX7 GABRB2 CFAP57 SLC24A2 FOXO3 RGS7BP GABRA4 VANGL2 PLA2G12B REN BRSK1 TGM6 PLEK COL21A1 FBN2 HMGCS2 RNF128 NGF HSD17B7 ICOS KCNMB4 HSPB3 RARB IL12B GALNTL6 KCNE3 NDUFV3 BCAS3 MRNIP LYRM2 ZNF385B GJA1 GPER1 FTCD KCTD15 CAMK1D MYBPHL SPATA18 NAT8 PAPPA2 CDH4 PROK2 PLPP3 EVA1A NR4A2 DNAJC22 C20orf96 TMEM62 PDYN TK1 TCP11 AMPH EFCC1 KIAA1328 SGPP2 CLIC3 BDKRB1 RUNX3 RAMP3 C1orf174 FMNL1 KRT18 SLC16A10 RRP9 ARL9 EPDR1 SHKBP1 DNAJB1 SOX11 SLC1A1 CCN5 FLT3 SEMA5B EVPL SACK1B PRLR EFHC2 TEKT3 KDR PRPH IER5L SLN MGP TENT5C KYNU SPTSSB DPP4 HPCA PTPRJ KCNK5 CENPF CDC45 PTGS1 NMS GPR37 RPS6KA2 BEST3 MYO3B THRB CFAP126 LAMC2 HAPLN1 CRLF2 SASS6 DPP6 GRIK4 PLEKHO1 CHN2 KCTD17 RNF180 DPEP1 GALNT3 KIAA0319 CDCP1 GFRA4 TADA2A CTSA CYSLTR1 TMEM263 ANKRD31 SLC51B IL31RA TENT5A VIPR1 PTPRT SERPINI1 FGF22 RGS6 HTR3A FBF1 MTHFS KRT222 KYAT3 GPR137C ATL1 RNF157 KCNB2 THBS2 EGR3 RETSAT EDIL3 ANO10 TTLL2 PTPRR LMO3 MYO16 VSIG8 TMEM61 ROBO2 F12 GAD2 PLPP4 PTPN5 RIMS2 NOBOX SYT1 RNLS ELOVL7 CABP4 UTS2B SEMA6C IRS2 PDE7B GJB2 LYZ TMPRSS6 RASSF10 S100B SLC25A15 CHRNA2 XDH SCPEP1 NMRK2 PLP1 MTX3 NT5C1A FLT1 CTBS CAMKV SPIRE2 CALB1 DNAI2 PPP4R4 MYH7 BHLHE22 SCUBE1 TNFRSF19 PDGFRB FOXG1 GYS2 DSP CADM1 DBF4B SAXO2 FRMD1 NRG1 SLC38A8 FOSL2 TMEM116 PCYT1B SAMD9L WDR17 GMIP MXRA5 DNA2 MYCL ARHGAP20 PMP22 KCNH6 ENPP2 CPA2 CCDC15 RAD51AP2 TMEM37 SNAP25 MC5R MTAP SHD ADORA2B CDCA3 SYTL5 DUSP23 PKP1 PLET1 BMPER SLC8A2 ETV7 OPRL1 CA14 LSMEM1 NTF3 FZD2 PTK2B CFAP43 HS3ST5 LIPC MMP10 NR4A1 CLTRN OBI1 GRHL2 AIG1 KIF4B MMP2 NKX6-3 CALHM2 TFCP2L1 SH3BGR KCNT2 ARMH4 TBX21 C14orf180 RGS22 TNFRSF18 NELL1 RBP7 AP3B2 BRPF3 ARAP3 SHCBP1 KCNH7 MCM10 EMILIN3 SLC35F1 ABCC9 GRHPR USP43 FGF19 ACADL MYO7A ANKRD42 EPB41 MTNR1B NUP210 SLC18B1 DNAAF1 PKIB CNTN1 DRD3 CAPN2 PLD5 PIK3IP1 BPHL CRISPLD1 FOXO6 CNKSR1 CNTNAP1 TNFSF11 HMGCLL1 APCDD1L FUT6 GJB6 KCNN3 CISH SPI1 DOK5 WEE1 DAP MEOX1 FREY1 SCN9A SYT2 FAM180B CD164L2 ERN2 GPC1 ATP8A1 DUSP4 SYCN XKR7 SYT7 SPTBN5 KLK7 IRAG2 WDR31 TGM4 WNT10A ECT2 STMN3 CCDC148 KIFC1 ADAM12 FAM149A CPNE4 DOP1B CLDN19 SLC25A42 H3C15 TERF1 GFUS PCNA XK ITGB6 IL7 B3GAT2 CLYBL EXOSC2 UBXN11 MYOD1 EYA2 ODAD4 ADCYAP1 CAPN13 CDH7 CFAP45 NFASC LRRN1 PECAM1 PLCL1 TMEM196 P2RY6 CDHR2 DCHS2 XAF1 AMN1 CBS MAP7D2 OSGIN1 SPAG6 ITGB3 TEX12 SLC7A3 CHST15 CNTN6 NTMT2 ANO3 CDK3 FILIP1 ARID1B FLRT2 GDPD5 NAB2 TRARG1 MYOF COL12A1 PLSCR5 LSMEM2 DRC1 PITX3 GRAPL DOK2 PCDH17 GRIN3A TMEM119 KIF9 NPTX1 LEFTY1 IL20RA ARL2 PMEL NOXA1 WNT3A SERPINB2 PRR16 PRAG1 TOX2 INSC SH3RF3 CELSR2 KBTBD12 SCARF2 PARVA RHOB GCAT COL13A1 SNX21 TERB1 NUP35 EPB42 ANKH HS6ST1 PCSK4 SIM1 PALD1 NHSL3 CCNA2 ALDH1A2 PBXIP1 CFAP144 PIEZO2 ITGA8 ZMAT4 HBEGF HDGFL3 TAS2R7 FBXL13 GLT8D2 SLC24A4 PDZD2 MCOLN2 SCN1A ABCA9 HTR2A CXXC5 CHST1 GPRC5A KITLG DIXDC1 ARHGAP40 SMYD2 PDE1C CCL17 LY6E MPND SEPTIN4 HTR1A FKBP6 FYB1 FBP2 ACE ANKS4B URI1 NUDT5 SLC10A4 TENT5D RASSF7 NPL ITIH3 KRT14 AKAP5 RHBDL3 CETP SLC34A1 MAST3 MIS12 STMN2 PRELP EPHA10 NKPD1 TIFA HIC1 BLVRA PTX3 FST CCDC9B IFIT5 SMPX RAB25 PLIN5 QRFPR EFNA2 DIO2 FCN3 ANP32B MUTYH FANCA DCDC2 AKAP14 GNRH1 COCH NLGN4Y GDNF CPLX1 ATP1B1 ADGRD1 OASL XKR9 SYT4 SSX2IP HASPIN SLC9A7 NCS1 IL9R DNAH7 TAFA4 BMP7 STC1 OLFM4 GFRA2 CKMT1B C1orf167 KCNH2 CADM3 WDR27 NID1 TPMT FRMPD3 ACKR2 CLSTN3 SYT8 C17orf67 MATN4 KIF23 TSPAN13 CCL4 TBC1D30 SERPING1 SLC46A2 HPSE CEP250 SRPX2 MDGA2 ITM2C FEV OSMR PTGFRN SOX2 NELL2 KRT10 RXRG ADGRV1 JHY S100A1 LMNB2 ATP6V0A4 ESYT3 B3GNT9 CACNA1G LMO1 LIMD2 TRIM71 SERPINB5 CHL1 TMPRSS7 GFRA1 PSPH MT4 CADPS NR5A1 ACSL6 RASL10B ALCAM ZNF385C DTHD1 MYLK MYOZ2 WNK2 HEPHL1 CA7 NOTO CIMAP3 ADRB1 NR1H4 CFAP77 CD2 JPH3 MUSK CNOT6L ZNF462 EGF RASL11B PCDH10 PPDPFL SRL MYOM1 IQUB TMEM163 MAOA SEZ6 ZNF804A CRABP1 NSMF PFKFB1 TTK RASGRF1 RSPO2 SLC12A5 LRGUK AGRN MOGAT1 TEN1 VSTM4 EPHA7 RHBG PTPRK KCNA3 AMDHD1 F3 PID1 CDH11 PTN KCNG1 GRHL1 DTX3L EPHX3 CHRNB2 KIF21B DIAPH3 CLSPN MBLAC2 RHOV AGMO LMX1A PITX2 CHTF8 TOP2A CFAP100 UBASH3B B4GALNT3 TRPV6 CFH HAS2 CELA2A TMEM268 HS6ST3 BOK CXCL14 CMPK2 HOXD3 CASR LRRC20 FNDC5 PLS1 ALG12 COL2A1 ISYNA1 C1QTNF1 LIN28B LIMCH1 RGS14 ABCC3 ZNF366 BTN1A1 AICDA EGFR SLCO1B3 KIF17 SLC60A1 CNTN5 PDE11A METTL3 HEYL TCF7 EME1 CALB2 LRRC32 PPFIA2 ZNF362 CNKSR2 C2CD2 STK32A SLC4A1 IL16 GPR158 GUCY1A2 GLCCI1 LBR PCK1 SLC45A2 FBXL16 FBLN1 MYBL1 POFUT4 HYAL1 SLC27A1 NAPRT BRINP2 GYPC ANO1 VSIG10 ACP3 DCT CLDN5 ESR1 METRN HAL TMEM51 BMF SACK1D TAFA2 HAPLN3 PRRT1 GPNMB CMTM8 ANOS1 TPD52L1 CRLF1 BSN NMNAT3 CYP1B1 H4C9 SLC6A15 ALDH6A1 QRICH2 JUP RCSD1 FLI1 TAFA1 SCN2A DNAH5 ADA2 LRRN2 DNAH8 ARID3A PRCP DCN PYGB EML3 SYP NEGR1 PPFIA4 POMC CUEDC1 INCENP GCGR CENPL CFAP52 SERINC2 CLEC18B CACNA2D4 ZMYND12 RIPOR2 DLGAP1 MYBPC1 RGN NKAIN2 MAP3K7CL TRPM3 MN1 NXNL1 GPR179 HCN4 LRP11 DNAH9 ABHD3 LRRC72 MCF2L NEK2 CYP39A1 ENGASE SSC4D TMEM200C EPHA8 SOX12 PCDH7 SLC9A5 ZGRF1 CA9 POLL ANKRD24 SHROOM2 CA2 HS6ST2 TRPV4 EPHA5 ST18 UBE2U BBOF1 SLC4A9 TRAPPC3L SALL1 ENDOG CLDN3 GSDME DNM3 PTPN7 APEX1 TCF4 POLR3G TNS3 TRPM1 NEUROD4 KCNJ3 NME1 MPZ UNC5C GPAT2 UCN PKIG ATF3 RDH10 RAB39A RASGEF1A GRM2 SCNN1B WNT1 NID2 SASH3 SEMA5A DNMT3B SHH FUT4 ZNF536 SOX7 TRANK1 PODN FBXO5 ENKUR TC2N SAXO5 SACK1C SETBP1 ART4 SHTN1 TLL2 PADI1 DYNC2H1 TRAF5 ACTA1 DSG4 STK31 ADAMTS20 CD1C TNMD SUSD4 TCERG1L H3C1 RAB42 F8A3 ENDOD1 SLC16A12 HCLS1 THRSP AIFM3 NGEF TNFAIP6 CLDN11 MANSC1 MTCL3 ANK3 GRIN3B GSTA3 HOMER3 AMY2A DES SLC25A29 CYP1A1 SAMD12 POU2AF1 CNIH3 DRC10 CDH12 IL22RA1 ANTXRL MDM4 TMEM108 ARMC7 MC3R SLC4A10 DPYS SPO11 ZNF423 ZC3H12D CCL20 AGBL1 SPARCL1 CRACDL CIDEA ABCC8 IGFN1 DRC2 ST8SIA1 CRHR2 MAP3K9 SS18L1 MEP1A SLC35F3 FECH DIO3 SLC24A3 P2RY1 ESAM ADGRA2 SP6 SPMIP2 LAMC3 KCNG3 CAMKMT SLC38A3 CEP95 NPM3 NME5 UNC13D BMP4 FRRS1L KLHDC1 MTURN MME CLIP4 ZC2HC1B LRRC3C HRH3 COL19A1 TNFRSF6B TRAM1L1 EMILIN1 DLL4 PROZ LAMA1 PPM1L PPIC DCTD TEKT2 PPARGC1A MRAP2 P2RX2 SLC4A8 GABRG1 LMX1B PCLO DYNLRB2 CSF2 PTPRE ARC TPGS1 PHOSPHO1 BMP5 PPRC1 CPXM1 FAIM2 SKAP1 MIPOL1 NXPH1 TSPAN8 PLEKHG7 BCL2A1 BRCA1 SKA1 KCNN1 NOS2 PRKACA USP46 HS3ST1 SCN5A ENTPD3 DLGAP3 LIM2 SLC2A5 CHST8 WNT9A XYLB MILR1 BGN TDRD6 LAMA2 HEPACAM2 FER1L5 MSC FOLR3 E2F8 FEN1 CPLX2 SERGEF STAC NCAPG APCDD1 RBM20 CLDN10 MYO1A F5 NRN1 KCNJ12 CDS1 MGAM PELI2 TMEM117 CORO6 APOBEC4 CTBP2 KRT7 HSPB7 HTR2B EGFL6 OLFML2A CENPE TAFA3 BMPR1B CHIA CX3CR1 LCAT RLN3 GABRP IL20RB GNG5 HCN2 SPNS2 SLAIN1 SMAD4 DGKB PLK1 SLC39A12 ENPEP ACKR4 TMC7 SGIP1 NUDT14 SPAG5 RELN COL25A1 TRNP1 ALDH1A1 MEOX2 CYP2W1 KCNH1 LRRIQ1 P2RY4 ZPLD1 BAALC COLEC12 DEPTOR NSG2 S100Z MYBL2 ANLN CLIC6 TRIM67 CCN4 DLK2 SCIN FAM81A SPTLC3 SLC67A1 ITGA2B IL13RA2 JAKMIP3 UNC13A ABCA1 SLC6A4 ZAR1 PSD2 KLHL31 IL18RAP CRYL1 COL6A1 TLCD4 SLC7A14 DTNA FAM174B INPP4B FAT2 CAPN9 NREP ERICH5 S100A13 PLXNB3 TMEM52 OXT PRC1 MYBPC3 ARHGAP36 STUM ELOVL3 APOD SLC6A2 FGR GFRA3 ASPG ABCG1 TSPAN7 SLC13A3 ECHDC3 AGT HLA-DMA ATP2A3 OTOS CALCA ADAMTS9 ASCL4 SARM1 LHFPL5 TMIGD1 H4C4 AFF3 RGS8 SRPX FAM163A IKBKE TDRD9 WIF1 CTSD PDE4C IL4I1 PTGER4 NRIP2 RHOJ KIF25 MX1 ABCB11 DACH2 CSGALNACT1 PDZRN4 CENPH TRMT9B BIK SLC6A9 ITGA4 HHATL COL6A6 AR LEPR STEAP2 CECR2 SEMA3F CHRNA9 ZFPM2 SGO1 FBP1 DNTT MEIOB TMEM158 VSTM2B TFPI2 CYBC1 MSL1 RIT2 RSAD2 FPGS SLC9A2 TFAP2A SYPL2 ARHGDIB CNRIP1 NECAB2 SCUBE2 ACAN CD40 SLITRK6 ATP13A4 RP1L1 GSTA2 NEUROD1 CYP1A2 CLMP COL27A1 NRP2 NR4A3 COLEC10 MYOC SAMD14 RAB7B TNNC1 ANO6 GALM SLC28A3 TMEM8B GLIPR1L1 HSPA2 RAN GCNT2 PPEF2 CNTD1 PLAU SLC2A6 CACNG5 PLPPR5 ITIH5 COL11A1 PPM1H SLC22A16 KANK1 ONECUT2 SLC2A9 TESC TRMT13 LRP2 DPP10 KIF18B VWA2 SERINC4 NIT1 SLC38A6 HYDIN VPS37D PODXL GSTA4 GFPT2 ESRP1 DENND5B OC90 DMGDH KCNMB1 CDC6 LAPTM4B KREMEN1 ELP6 ST6GALNAC5 MAP4K5 SLC6A1 LOC102724197 IMPG1 DCST2 IRF9 GALNT18 C15orf62 ASPHD1 SLC28A2 USP13 CHAD ARHGEF17 THPO ANKS6 DNAH12 OLFM2 AOX1 DNAI4 CLCA1 MFNG CEP55 ELAPOR1 RBPMS2 ARHGEF38 LGR5 COL20A1 RAB17 ADAM8 DNAI3 AGTRAP HPDL GATA4 FOXD1 TMIE PHF21B ADAM33 PPP1R9A CALML4 RGCC NTM NEDD4L BTBD19 CGN ASIP LMBR1L TBXT GPR65 IP6K3 MUC13 ACOT11 FADS6 TBXAS1 SH2D6 RASD1 CLCF1 KIF26A BTAF1 PIF1 PRPS2 GRIK2 PLEKHA2 TEX14 PTGS2 SATB1 MALL CIT MYOM3 PYROXD2 TRIP13 LRP1B RGS4 CRHBP HMGA1 ALKBH1 PLVAP TRPM8 IL1B NTAN1 ONECUT1 ELFN1 CPNE2 CLDN16 DHH CAMK1G CRADD FAM222A CELF3 DOK7 NCAN PPP1R14C RSPH3 SIM2 SLC12A3 TMEM47 IL5 HSD17B1 DLGAP2 ZAP70 SMCO3 S100A14 PTPN22 PTS SPOCK2 TNFRSF10B GLTP FAM131A SRD5A2 RND2 WNT8B DOCK3 POU3F2 KCNJ4 LAG3 KCNT1 TRAF3IP2 PRRT3 ACER2 MT3 PHACTR1 NECTIN3 SOST ZP2 ACHE TMEM26 PLCZ1 ZHX2 FHAD1 STXBP5L FAM181A MMP17 SYT15 CCR10 LGR6 UCHL1 ALDH3B1 BUB1B ABI3BP MADCAM1 ACSBG1 RSPH14 XCR1 HAPLN2 SELE PDE4D TUBA3E GLRA2 ADIPOQ TPPP RXFP3 IPO8 MKNK2 MBL2 CREB3L3 TIPE3 CHST3 MYOCD ENHO S100A16 PAQR8 HHIPL2 SNX20 SYPL1 PCTP EVI2A LIF DPEP2 ITGB4 GSTM2 MYL3 HMGA2 RASSF5 DEF6 PLEKHG4 SCG3 AMIGO2 ESPL1 VIP ECRG4 ZC3H7B SERTAD4 PGR TMPRSS11D CAMKK1 FLOT2 PLPPR4 TNNC2 TMEM74 NPFF RUBCNL SLBP KIF26B LIN28A NMB VTN CLIC5 NUSAP1 RACGAP1 MAML2 COL26A1 TRAF1 FAP HHLA2 DOCK10 TOX3 CFAP69 FRMD3 CRYGS BHMT2 CRMP1 CDC42SE1 CFAP184 SP7 DTL MAOB MGLL SMTNL1 PBK HMGN5 PRKAR1B PRSS57 ZBTB32 CERKL MTA3 RAD21L1 VAV3 CPAMD8 AQP1 RPGRIP1L BNC1 FAM117B AMER3 GRID2IP ATF4 PKD2L1 CYP26B1 SLC16A13 MPP7 KIAA1755 GPR149 SOSTDC1 PRRX2 CABP7 CPM ZNF827 IKZF3 PRDM5 CNTN2 FZD5 ZNF853 SLC46A3 SPDEF SLC16A8 CACNA1S TPH1 ENOX1 RAPGEF5 TMEM154 SLC31A2 UNC45B SV2B CLUL1 EPSTI1 DCDC1 RDH16 GREB1 SH3GL2 TMOD2 APELA IL17REL NRG3 INKA2 ARMC3 COL16A1 NQO1 CYGB NBEA FGD4 RHCG TNIP3 VWA3B MRPL46 PLP2 FSCN2 GNGT2 RXYLT1 LRRC17 WWOX ALX4 THBS4 ALDOB SSTR1 CNTLN RUMY1 CCDC88B MFAP3L LRP4 CHGA ASF1A RASSF8 SLC6A5 SPP1 CSRP3 SYT12 TNFSF13B ASPM PKIA GBX2 CAPN5 SPATA22 IL36R LINGO3 GNMT SUOX GRM4 GALNT5 LPAR3 TSPAN1 AREG PPP1R36 BSPRY TMPRSS11F RND1 CORO2B TMEM213 B3GNT5 CFAP61 CIP2A GAP43 PADI2 SLC38A1 SMC2 CFAP221 BORA PPY PMAIP1 TSNARE1 SIDT1 SEC14L2 LGI2 SPOCK1 HCRT PCBP3 ASB11 CTNNA3 PDGFD SLC12A8 GLDC COL28A1 SLC30A3 H2AJ EMID1 STRIP2 DHODH L3MBTL1 TVP23A BUB1 SNTA1 ARPC1B ADORA1 DKK3 TNS1 BICRAL KNL1 KCNB1 DYDC2 COL4A5 SGCZ HMCES ANGPTL1 BEST4 NANOS3 DIPK2B CBX7 SDC3 FKBP1B PEBP4 NKIRAS1 POPDC3 RBP5 ACVRL1 COL8A1 RSPO3 EMCN KIF2C TBL1X GABRA1 BDKRB2 RUNX2 CIDEC POSTN CCDC69 NTNG2 CAMK4 LIPI ATP1B4 BIRC5 FAM3B PDK4 MLNR ADAMTS8 AASS COL5A1 TRPA1 ISLR2 GRM7 KRT17 FAM169A SH2D4A NPW SMCO4 APC2 TP53I11 PNPLA1 BCAN DEGS2 HOXD8 FOXM1 DCLK1 CACNG4 CCDC3 BRINP3 CARTPT C1QTNF12 KCTD16 ODF2L FGF1 FLRT1 LRRC47 UNC13B CASP10 KPNA2 KIF20A PCDH1 METTL21A ENPP3 WNT11 SLC6A17 MMRN1 FBXL2 PHACTR3 TMC1 NRTN TBX19 CYP3A5 H4C15 NALF2 TMEM86A PAG1 C11orf97 ARSH PPP2R2C RALGPS1 LIMK1 NMNAT1 CDH5 PKP3 KLF5 VWDE TRIM9 PNRC2 TTC32 EDNRA ADA ASPNAT KIF1A PXDNL PPP1R1A DNAJC6 HMGN4 USP2 SIPA1 LRATD2 DLX2 GCNA GPC5 IL10RA MSRB3 E2F1 ADGRF5 G0S2 ABLIM2 MSMB AK9 CDK1 MKI67 PSD CBLN1 MECOM CKAP2 CBX2 RADIL WIPF1 HYKK MFSD12 KHK C14orf132 REG4 SORCS1 LHX5 FRMD5 PRX CFAP58 SLC26A9 KIF15 HTRA1 SLC16A7 SLC30A1 FOXJ1 LOX PPA2 RANBP17 CFAP418 COL7A1 HES4 ADPGK TSHR SH2D5 GALNT17 ZBTB2 RAB11FIP1 GRTP1 NMRK1 HTR7 PSMC3IP HCN3 FGA KDF1 CPED1 SLIT2 GABRA5 UCK2 SH3TC2 PHF2 GALNT9 IQCM ACTG2 TNK2 FRA10AC1 WNT4 PTGER2 EGR4 LCP1 UPK3A UBE2E1 TMEFF2 DGUOK ETNK2 CD24 DOK6 NCAM2 KLHL4 LRFN3 SYNPO2 EDAR MEGF10 ETV1 OLFM1 MCTP1 ABLIM3 SORBS2 LRRC73 COL4A2 MINDY4 RBM11 SERPINB12 DNER FBXO15 GLB1L2 RCAN2 NUGGC PLAGL1 OLFML2B SH3GL3 TMCC2 CCDC146 NEFH GIP DPY19L3 CH25H EPB41L3 PARP3 AKAIN1 UNC5A RAB3C RPH3A PDZD7 SEMA3G CYP2D6 B3GNT7 HSPB9 KAZALD1 CCDC92B KL KLHL42 FGG PPP1R42 MTNR1A B3GALT1 MOXD1 GPC3 DDR2 KLHL9 ST3GAL5 LHX4 WNT2 NTRK1 ZNF618 CDH3 HS1BP3 ARHGAP19 GPR37L1 EIF5A2 TSPOAP1 FREM2 TAGAP TENM2 SACK1H CLGN ATP6V0D2 YJEFN3 PRSS35 BGLAP IL18R1 F8 TMEM45A TOM1L1 PRAP1 GAA MYL4 C10orf90 KCNC1 CHRNB3 PAX7 LPAR4 KCNF1 CACNB4 ADGRB3 PMFBP1 IGF2BP1 SMPD3 TFDP3 RHOD ALPK1 GALNT7 SCARB1 SLC30A10 RIPPLY1 CPN1 PDE2A FAM124A ANKRD9 DNAH10 GMPPB SLC16A9 TF WNK4 REPS2 ADI1 BCO2 IL23R ARHGEF5 PI3 MMD2 NEFM KERA ISM1 LRRC9 GRIP2 MELK ADAMTS18 ATCAY NIPAL2 CDHR3 GINS2 ASB2 SRXN1 ANGPTL4 LSAMP PENK PRLHR

Column: mmc1.xlsx-OA_vs_OAB-id; mmc1.xlsx-OA_vs_OAB-Name
Genes (1964): SLC2A2 BICD1 GAL PCDH17 DCDC2 ASB11 UPK1B UBXN11 NRN1 ATP13A5 NUF2 SGO2 FER1L5 B3GALT1 IL17REL FOXC1 C1orf174 F2RL2 PEX5L SLC7A14 MX1 SPDYA DPYS TIPE3 CACNA1I COL9A3 WNT11 ELOVL4 OLFM3 GRTP1 IL1RAPL2 ACOT11 PADI2 SNX4 ANKRD31 DNAH12 EPHX1 BPHL DENND5B LGI2 SHISA2 WNT4 LRRC15 SPNS2 ENO4 KCNK5 SOX2 DGKB JPH3 EMILIN1 B3GNT5 CPN1 TMLHE CELF3 CLIP4 DUSP1 NRG4 PPM1H ABHD3 LRP8 HAL TEN1 ATP13A4 RXFP3 TSKU CNTNAP1 ABCA4 KRT8 SLC16A4 NID2 KIF18B ACOD1 SLC66A3 MICAL1 CTSA ACSBG2 SHKBP1 IL21R RASSF2 SGCG SDR42E2 ITGA4 SLC51B GNG5 LYPD6 CEBPA SLC16A12 SVOP TEX12 DNAI3 PDCD1LG2 SEMA5A DNAJB13 PTPRO SLC6A19 LIN28A EPHB1 PLEKHG4 HYKK SMOC2 ISL1 KCTD15 DDO HECTD2 WASF1 CCDC88B RTN1 TAC1 CLMP NEK2 TBC1D30 CYP2D6 NKIRAS1 ENHO ARL2 CCDC28B CFAP57 CFH IL5RA SRRM3 ALPG ENPP3 PAX7 EYA4 BTBD18 RIPOR1 CLSPN CXXC5 GFRA3 RHOV CORO6 SLC22A16 CX3CL1 THEMIS SCN1A SNTA1 SUSD1 ENTPD7 TMCC3 NTMT2 CENPE SSPN EMCN LAPTM4B H4C15 SFXN2 MPND RAB11FIP4 BBOX1 LMTK1 CWH43 PODN RBP5 GIN1 CFAP45 BEST3 FMR1 ARAP2 ESPL1 SLC18A1 VSIR PLS1 STON2 CCL4 ZMYND11 PSD2 PGR TMPRSS11D ZFHX4 GALNT12 TRAPPC3L MGAT5B PHACTR3 TMEM184A NUDT14 PLPP4 TTC19 NEGR1 PRAP1 CNGA2 MMP17 WNT7A DHRS13 RASSF8 SPINK4 TRIM71 ZMAT4 WNT5B GPX7 BDKRB1 SLC16A9 RRM2 PPEF2 PRPH ITGA7 ADRB1 ARSH SPTBN5 RACGAP1 GPC1 ZNF438 IFIT5 TAF4B IGSF9B SYCN WNT1 COL4A1 PCDHGC3 ARHGAP25 MIS12 CIDEA WIF1 CHST15 ARHGEF5 COLEC11 KITLG SYDE2 DLL4 PCNX2 KIAA1549L SKA1 MADCAM1 ACSS2 PLEKHA2 CRYBG2 LRP1B GPR85 ACACB INPP5J HTR1B KBTBD3 AOAH MUC13 HYLS1 AMIGO2 LOX KLF2 ACOT12 E4F1 PRR33 SERGEF PPP1R9A IRF9 LMNB2 EGFLAM NEFH ALDOB ST6GALNAC5 CLCN2 ACTG2 XKRX RSAD2 BOK SGCZ KYAT3 WNT3 ALDH3B1 NMRK2 PDE4C PCDH20 FBP2 FER1L6 UNC13A SDC3 MMP7 EGR1 CFAP251 TLR4 FA2H ENOX1 AR IL18R1 KHDRBS3 SYT7 ECE1 ANO1 PARP3 TENT5A GLB1L2 C5AR1 WFDC1 TESPA1 CDCA3 SLC12A3 ELFN2 PHGDH MST1R HSPB8 LY6E GEM DTHD1 C1QTNF3 STOML3 OPRD1 H3C13 GABRP MYOCD SYT15 HIVEP3 RAB39A KCNB1 KLHL9 TLX2 EIF1B SFMBT1 CDH19 TCIM TACC3 BLVRA VEPH1 LZTS3 H3C10 DCTD LIG1 PIK3R6 PRMT2IP RADIL TLL2 ALX4 TENT5C SPOCK2 CUEDC1 VILL SPNS3 SPP1 HAVCR1 ASTN2 USP43 SEMA3F ACOX3 RALYL SLC39A8 UNC45B RETREG1 BORA LAMA1 AASS SNTG2 PKDREJ KNTC1 PDZD7 PALD1 RBM20 TSPAN1 SLC7A4 ADCYAP1R1 BHLHA15 UBASH3A NGEF TMEM40 SHC3 SERPINH1 HCN1 XKR9 LSAMP ZFPL1 STK17A GATA4 CEP57L1 ABI3BP PDGFRB FBXO5 NKPD1 MT3 SMC4 TRIM50 SASS6 FAM169A AMT LAMC2 KCNT2 NECTIN3 SPTSSB INHBA PAQR8 KCNMA1 HSPB9 PRODH GPR158 THYN1 CIMAP3 RASGRP3 ERICH5 DCBLD1 KNL1 NCAPD3 COL22A1 EVA1A KPNA2 TENM2 CXCL14 CRIP1 PBK DNAJC5B MAB21L2 TMEM117 PAPPA2 TCF7L2 DNAH8 KCNA6 MN1 PARVB PMEL CD164L2 NFASC BCAS1 GGCT WNK4 HSPB7 ARHGAP40 RSPO4 CLDN1 USP28 APC2 ADIPOQ PCK1 GSS SYN3 UBE2E1 NHERF1 GCG FGF18 ZNF750 CLRN2 ERG THRB ST8SIA1 ARAP3 ECEL1 SLC4A9 DHH METTL25 CACNA1D IKBKE IRF5 BGN MIOX FAP DENND4A DLGAP2 RAB17 RIMS1 CMYA5 PRPH2 GATA2 SH3TC2 CELA1 SLC25A25 CENPL AURKB ANK3 PPARG NID1 LIMD2 SENP8 RGS20 DPF3 HOXD3 RCAN2 GPX3 HIC1 NAV3 GSDMA GLIS2 HEPHL1 STMN2 LVRN UCHL1 COLEC12 MANSC1 KLF4 SSX2IP PPIC TRIM36 PTPRN PRF1 KIF23 LRRIQ1 TMEM132D SLC16A13 C1QL1 TRARG1 TNFAIP6 CYP39A1 LIPI FBLN1 ARHGAP33 ANXA1 BCL6 PHKB ENPP2 H3C1 TUSC3 SLITRK6 CLRN3 ADGRV1 DNAJC6 HS3ST6 SERPINI1 STEAP2 SLC15A2 HIPK2 ADAMTS9 NAB2 ETNK2 C1QTNF1 SMPD3 CPLX2 PRAG1 RASSF7 WWOX VWA2 MKX PIK3CG SH2D1A B3GALT9 MYB CFAP144 PTN ACMSD ABI3 CNKSR2 SIK1 EFCAB3 ANKRD9 CYP4V2 LAG3 TMEM51 CACNG4 CENPA HTR1A SEMA6D SLC7A2 LPAR5 EPHA1 CDC42SE1 SPP2 SCARB1 ADCY2 NRN1L P2RY1 STAC GRIN3A CHST8 NUGGC TRIM63 SMTNL1 COL2A1 ABTB2 SLC26A3 FKBP1B SORCS3 MYOM3 TOP2A ARHGAP11B GLP1R A1CF RIMS2 PNLDC1 CARTPT TRHDE RPH3A SERPINB12 LRATD2 FGF1 SAMD12 LRFN3 CDC45 SYDE1 GAA SARM1 NCAPG DDR2 NDC80 COL20A1 TTK C1QTNF7 MGP THSD1 TENM4 ASPNAT CYP3A5 ASMT CHRM4 CERKL STXBP5L MOV10L1 C20orf96 THSD7A HLA-DMA F2R LRRC25 NCS1 DSG4 SLC8A3 MEIKIN FOXL1 TRAF5 ARHGEF26 SUSD4 COL24A1 EPSTI1 NRG3 CDK2AP1 SLC4A10 ABLIM3 HAS3 NOG PCDH10 LSMEM1 TRPC4 PRDX4 SLC16A10 CDHR3 DCN TMEM130 LEPR GAS2L3 TPPP2 PRIM2 GPR149 GAP43 CA7 ZNF853 SOX9 PRIMA1 TVP23A CADM3 TMOD2 FADS6 CLIC2 CFLAR SNAP25 NXNL1 ISYNA1 BMF SLC10A4 GJD4 ST3GAL1 HMGA2 TUBB3 DBF4B FAM163A CD24 TMEM268 ADM2 ERCC6L KIAA0319 FRZB PLK4 SLC27A1 MEIOC TFCP2L1 INPPL1 SRPX2 CADPS2 VWC2L KIF4B KDR LSMEM2 DISP2 MFAP2 MPEG1 ANP32B COLEC10 PLIN3 PCTP BEND4 ABCG1 KIF15 WHRN ADGRD1 IP6K3 PRKACA SLC18B1 NIM1K SAXO2 HMX1 RAB11FIP1 FRMD3 SLC7A7 RNF122 SALL1 FIGN ICOS POGLUT3 STC2 ZNF385B CLBA1 ECHDC3 KIAA0040 ADGRB2 LDB3 STRBP TMEM8B NEUROD1 DLGAP1 KRT40 STMN4 PLCG2 MYOF LRP1 NRP2 SCN9A HNF1A GCNT2 ABLIM1 ADORA2B DISC1 SLC34A2 PDE4D CKS1B UNC79 MUC2 GDNF SRC COL6A1 ATP7B TMEM196 ATP2A3 CKB PRKCQ MFAP3L NKX6-2 GUCY1A2 ITGA8 STARD4 LRRIQ4 STOX1 STC1 SMAD4 MOGAT1 SCARF2 PROK2 CHRNA2 KIF20A STEAP4 ABCA9 PPM1K IER5L ZNF488 FGB TNFRSF6B SYCE2 GCK GFRA2 PDGFA RAD21L1 EPHA7 DLGAP5 PCBP4 DUSP23 PDGFRA WT1 FOXN1 SLC28A2 PKIB SLC2A12 COA8 MAP3K21 ZNF366 KLHL31 BRCA1 IL12A CHRNA5 CALHM3 CIT P4HA3 IL6R XKR6 STK10 CHRM3 STK31 PKD2L1 MTSS2 NEK11 PLEK CRB1 SERTAD4 SCFD2 VSTM4 ATP6AP1 LRP2 CD1C TAFA4 RALGPS2 TNNI3K TBX15 GYG2 NIPAL4 RGS14 ENDOG P2RX5 BMP6 ITGA1 ZNF800 PPP1R42 CHST13 BAALC RLN3 PAG1 KLHDC1 TLCD4 ASB9 RSPH14 JHY MAPKAPK3 UNC5D PITX3 HOMER3 ANKMY1 CLEC18B LIF CYTH4 CFAP69 NKAIN2 TNK2 GCNT4 NMB NPY2R PTPRK RTN4RL1 MCOLN2 MAP7 NCAM2 DGKG CCDC160 RASD2 RIMS4 ABCA5 TMEM272 PPP1R36 ST3GAL5 RBM11 PIK3R1 BCL2L15 PHF21B TDP1 TMCC2 ZC3H7B UTS2 NEDD4L DEF6 NR4A2 IHO1 SCUBE3 KRT7 TNFRSF19 NME1 CYSLTR1 RASL11B NDRG4 GJB2 ATP6V0D2 IGDCC3 KCTD17 IL2RB NAPB TMEM154 MOG SPAM1 CD36 PTGER4 CD2 CDKN2C FJX1 KCNG3 B3GAT2 OR8D4 RAB19 BIRC7 HMGCR KCNH5 RNF182 GALNT7 CALML4 COL6A3 KCNK12 HOXA3 SH3GL3 CISH LRIT2 TMEM47 ENDOD1 MBLAC2 LIPG ENPP1 RASD1 CPED1 NGFR HTRA1 APCDD1 H4C9 PTPRC PDE11A MYO18B DOCK3 MYOC IGFBP7 TECTA TNFSF4 SRL KRT14 ACVRL1 GALNT17 CEP135 GATA3 ITIH5 FRA10AC1 CHIA NTM SEMA5B PAPPA KRT5 GRHPR GRID2IP GALNTL6 BCO2 LIMCH1 SS18L1 SEMA3G CENPI G0S2 LOXL3 NBEA CADM2 RASL11A TMIGD1 CDCP1 STIL MAPKAPK5 IRF4 GJA5 NUSAP1 RAB3C RASGEF1C SLC9A7 SGK1 XIRP1 TDO2 RGS7BP FAM124A CCL20 SLC35F4 ADAMTS18 P2RX3 AIFM2 ARG2 ESPN BCKDHB ARHGAP44 CTSK TAS2R7 NCAM1 CACNA2D3 SLC16A7 TNR CRTAM CLIC5 SYNC GDPD4 MSC AIFM3 PIGW GALNT14 GNMT ZNF185 CNRIP1 HTR2A PROM2 CST7 DES CSPG4 BHMT2 ARL9 PPP1R27 PRUNE2 MYL12B CPNE1 KIF21B GMIP MT4 C1QTNF6 ASB2 TPX2 ATP8A2 PTPRJ COL19A1 DRD4 SLIT1 FAM3D RHBDL3 CAPSL UBE2U SH3GL2 PLEKHO1 RPS2 DLGAP3 ANKLE1 ENTPD3 SPAG5 KCNJ12 SLC9A3 CCDC146 FNDC5 FRMD5 TMEM200B CAPN6 KCNJ11 GPAT2 NABP1 MOXD1 CPLX1 GPC3 DLX6 ITGB2 ANXA8L1 PRTG HRH3 SKOR2 CEP55 COL13A1 FBXL2 PPFIBP2 LPAR4 IFI6 STRIP2 MTCL3 ITM2C ZNF469 UNC13D DEF8 EOMES AQP1 PYGB SIM1 CA9 FGF22 XK PEAR1 GABRB2 GJC3 LBP SLC5A12 SYT17 CCNB3 ZNF710 PRKG2 FAM78A CYP1B1 FOXM1 IL23R INPP4B PDE2A NCAPG2 SLC35F1 MYCN OSTN CACNG5 EPB41L4B RIIAD1 H2AJ PTGFR MELTF RAPGEF5 COG1 TUBAL3 LRRC31 PLCD4 TENT5D PIEZO2 CHRNA4 CD83 NALF2 CDS1 EOGT CBARP TERF1 CALCA ATP8B4 MYBPC2 SACK1D IRF2 KSR2 MYO1A AVPR2 EFHD2 SYT1 PHACTR1 FOXJ1 CFAP61 TNNC1 CH25H TMEM119 EPB41 RIPK3 KCNK15 AMY2A CSF1 PLCL1 TMEM233 GRHL2 KHK WNT10A FHDC1 DCHS2 ITGB6 TTC16 GNAO1 ADAMDEC1 MAP7D2 ADAM12 KCNH2 SHMT1 TSC22D1 COCH SPRY2 SMPD2 RUNX3 DKK3 GDA KCNQ2 KPNA7 FGF10 ZHX2 SBK1 TOX2 KCNE2 MMP28 F3 TBC1D9 DNAI4 RHOQ ANKRD55 MTNR1A COL6A2 CFD SOX10 CLTRN EPB41L4A TMEM132C ACP3 KIF25 UBE2T PLPPR4 KCNB2 DLEC1 SH2B3 CHL1 HMGA1 RPS6KA2 ISLR TSTD1 GPER1 GSTA2 IDI2 SYTL1 NDUFAF8 CELSR2 TMEM74 MSMB CIB2 GPR83 LHFPL3 CDC20 CTSV RNLS CPLX3 TBX21 HJURP PITPNC1 CCNE2 ZNF423 PACSIN3 CA5A RSPH3 KLF15 LRRC47 ADAMTSL2 ECT2 PTX3 SLC7A5 FHL5 LRRTM3 TNS3 CAPN14 EN2 RASGRF2 KCNN3 RAB7B DNMT3B DNASE1L3 USP2 ITPR3 ELOVL7 SLC60A1 AGBL1 AK9 MEF2D HOXD8 CDHR2 CBX7 CARNS1 MXRA5 RARRES1 PTPN5 NFKBIA EPHA6 SHQ1 SNX20 CHGA TMEM67 UPP2 HSPB3 FSHB HBEGF FRMPD2 TRPM8 CGN SERINC4 DIAPH3 SPINK2 HPSE WNT2 ART4 SLC35F3 LAMB2 EMX2 FAM177A1 FBLIM1 NCAN POU3F2 FGD4 PCARE BIN2 SGIP1 ACAN HS3ST1 PSD MPL RARB DPP4 SGK2 TCF4 GBX2 PPP1R1A MEIOB SLC6A9 CPNE2 SLC3A1 SPO11 TPBG RBM46 OTULINL TLR7 UNC5C CRACD KCNMB2 JAKMIP1 KCNIP1 CPM RND2 ST6GAL1 ARHGAP19 ADAMTS14 ODF2L NEFM TPST2 HPCAL1 SHD TEK GPR22 SDC4 GUCA1A CALCR PKIA GSTA3 THNSL1 PIWIL1 PRDM16 JPH1 SLC38A3 DHODH HSP90AA1 CD14 SLC5A1 UNC5A OASL CKAP2 IER3 USP46 PRDM5 KLHDC8B DDAH1 KIF2C SNCG GZMA TEX30 ZNF462 RBPMS2 GUCA2B SSTR2 GAD2 FABP7 PKN3 PPP1R14C NPL EPHA10 ERICH6B BCAT1 HDGFL3 SLC67A1 ARPP21 HOMER2 TCF7L1 CDCP2 BCL2A1 FST FAAH ASCL2 ACKR2 GRIK4 PLCH2 PHF19 WIPF1 AAGAB RGS4 ST8SIA2 SMARCA4 RDH5 MEIS2 GJA3 ACSBG1 TUBB2B PLIN5 KIAA1217 SIX2 ANXA2 MIPOL1 TDRD6 FBXO16 ANGPTL6 COPRS NXNL2 TRPC3 CRTAC1 ITSN2 P2RX2 LAD1 ANK1 EFNA2 LCT RPGRIP1L TMC1 MBOAT1 SLC41A1 VASH2 GREM1 TMPRSS7 KIF18A CRHR2 LYPD6B CYP26B1 R3HDM2 PHF2 SPTLC3 LRATD1 COL11A1 CDK6 SNCB S1PR1 TMEM245 RAI1 SYNE1 MAST4 PARVA GRIN2B GIMAP8 PTPN14 IGF2BP2 CKS2 SH3GLB2 CNTNAP5 MYOZ2 REDIC1 FHIT SAMD7 MYBPC1 ARMC3 LMAN1L FTCD CLIC6 TTC9 RAMP3 CRMP1 AP3B2 ETNPPL TTPA LCAT RASSF9 SPI1 CLCA2 WSCD1 PMFBP1 MEGF11 LHX2 BAIAP2 SIPA1 SHCBP1 LCP2 SCUBE1 DSCAM SYTL3 PIF1 PTPRE ZAP70 TMEM62 TPPP CLEC3A HCN2 CD274 CCNA2 CYBRD1 PCOLCE2 PPDPFL ATL1 ZMYND10 SH3RF3 LGR5 HCLS1 MFAP5 COL27A1 H4C4 CAPS2 ONECUT2 LACC1 MEOX1 MLXIPL AMDHD1 PDE4B GCNA BCL2L14 PTK2B SYPL1 MLLT6 TSPAN7 COL4A5 ODAD4 PRX TMEM132E FOXP2 KCNA3 DYNLL2 GRM7 PDLIM3 C17orf67 NAPRT GREB1L PLK3 TMEM121 PPA2 FKBP6 IQCM ACSL6 EFCAB11 DIPK1A PLPPR5 SYT6 IGSF21 CCNF RSAD1 SERINC2 MCTP1 FCN3 LINGO3 CCDC69 H4C2 SLC9A9 HAPLN3 ALDH8A1 SHISAL1 PRR16 SOX7 TBX18 SPRY3 CIP2A PFKFB1 PTGFRN HTR2B KRT13 RRP1B CSGALNACT1 MC5R CBX2 MED31 FAM171B FASLG OTOG EYA2 PLCXD1 CAP2 ALPK3 TRAM2 MAP4K5 SFRP2 CCR7 DLK1 DACH2 GPRIN2 GPRC5A IPO8 HS6ST3 GYPC RP1 MFNG DBNDD2 OSMR CACNA1G ROBO2 GDF9 FAT2 APOH TMPRSS6 SYNDIG1L SAG SAMD15 PLK1 NPTX1 TMEFF2 PODXL EPDR1 CA2 SLC2A5 EML5 LY96 RHOBTB1 ZNF703 CYP4A22 BTBD8 ANLN CPNE4 RUNX1T1 PRC1 MTURN OLFM4 ANO2 ARID1B TRPA1 HECW1 FAM13C SV2B EGFL6 IQSEC1 SPOCK1 PTPRN2 S100Z DCX AQP7 AADAT BTN1A1 YJEFN3 TNFRSF13C SLC7A9 MBL2 OGDHL SMC2 CHST2 GPX8 RSPO2 GJA9 NR1H4 TESC GRK3 PRR22 CLCF1 LCN15 TBCB B4GALNT4 NR4A1 NRG1 SEC16B ACTN2 TMEM71 FNDC4 ASPM ASXL3 MYBL1 RHOBTB3 CENPF TEKT3 CHRNA3 SCNN1A FOXG1 SEPTIN14 GDPD2 TBXAS1 ZNF362 SPEF2 ARHGEF1 GPR157 HOXC12 SEC14L5 TMEM243 F13A1 BICDL1 DUSP26 FAM81A DOK6 TRPM3 ARMC2 AOX1 BARX2 GLIPR1L1 MATN4 THAP10 KIF11 NME5 SELE TRH TNFSF13B C14orf132 STUM TSNARE1 CCKBR ZNF831 HSF2BP RNF157 SHROOM4 CD109 TERB1 LRRC72 SCN2A CLSTN3 NEUROD4 MAP10 MCTP2 PLP2 THBS2 NDUFV3 SEMA3B DLK2 KCNC1 BRSK1 IRS2 CLUL1 CHRNA9 GABRA4 CREB3L3 TRAF1 CD86 TPD52L1 MPP7 SHOX LUM ETS1 SLC27A2 ENKUR GSDME INSIG1 EME1 FAM222A ST6GAL2 IRX2 MGAT4D PDK4 SLC30A10 NME3 TTC32 BOC TBX3 PPARGC1B CA6 RASSF3 DMC1 LHFPL4 CNTN1 KIFC1 SETBP1 MECOM RHOJ PCBP3 EGFR ANO3 ADK PCSK1 KIF21A RAB44 ANKS4B ISOC1 NGF AMOTL2 DNAI2 STAR SSC4D SGO1 LRRC4C CCDC92 CLDN16 SIDT1 CRLF1 RASL10B PIGC UPF3A LRP11 SCG3 FAM227B CEP126 DEPDC1B COL28A1 PTGS1 SLC9A5 OLFM1 MFSD12 ATP8A1 CHRDL1 SPATA18 MAP3K7CL GSG1L CKMT1B GALNT6 RCSD1 GDPD5 KCNA10 PLEKHH3 SH3YL1 CFAP221 RGS16 TAGAP RCAN1 TNFRSF11A DYDC2 KIF1A GRAPL KIF17 NKAIN1 GPR37 SULF2 TSHR GUCY2D LACTBL1 EDAR HORMAD1 THBD CALB2 AQP11 PDE7B PGC DOCK10 TRIM9 RGS7 TEKT5 ECE2 MPLKIP MAF TRIM67 DAZL CDH5 IP6K2 ITGB3 TNS1 NSMF ATP8B3 DOK5 PPARD GREB1 STARD13 TK1 VAMP2 WDR27 SEMA6A ESAM PCGF2 ANO8 SLC35F2 TIMD4 BIRC5 CA14 USP13 EFHC2 VNN2 SYT12 HPDL DNER CDCA2 KCNMB1 SHH OLFML2B REN PIK3IP1 RSPO3 RBM47 RELN CNGA4 TSPO2 KLK7 IGFALS PLEKHH1 SYTL5 COL16A1 MAD2L1BP TNFRSF8 SLC12A8 HMMR GRIA1 TWIST2 AKAP19 MALL RGS6 IL31RA TNFRSF10B ABCC8 TNFRSF13B AFP ARMH4 SERPINB5 PLVAP MAP2K6 SNX21 ITGA2 ADA POLR3G PRXL2A SP7 PLXNA2 ADAM33 NKAIN3 VSIG10 HPCAL4 DIXDC1 TULP1 TMEM151B DPP10 ALCAM TMEM140 PARS2 TLR5 PI15 SLC15A5 ADGRA2 TMEM14C SLC30A3 METTL3 TMTC3 ADGRF4 SEMA3E SAMSN1 MCOLN3 LRRC32 TMPRSS4 CDK1 KCNT1 ALKAL1 P2RX6 ARFGEF3 CCDC40 GABARAPL1 PTGR2 SLC2A11 POSTN TEKT2 ADGRB3 CDH4 BIK SYT2 NECAB1 RNASEK BCHE SH2D4A BMP7 FBXO4 DPEP2 OLFML2A SLC5A10 MYBL2 LCP1 KLF5 SLC4A8 SOCS2 LRRC9 RUMY1 GRIN3B PLLP NRSN1 POLL MEGF10 DUSP21 BUB1 REPS2 FGFR3 CDKN1B LONRF1 NPAS4 IL2RA PYROXD2 MARVELD2 ERN2 OXTR MORN5 PLXNB3 CMTM7 INCENP PATL2 PKIG RIMS3 CASP10 MMD2 TMIE PRRX2 FREM2 TDRD12 CAMKK1 CD7 STK32A BHLHE41 MTAP NMNAT3 ARPC1B RERGL MELK CERCAM SORBS2 SH2D1B M1AP CSRP1 PTPRG CADPS STK32C UTS2B VSIG10L NELL1 BUB1B GLIPR1 NLGN4Y SLC6A18 EML3 RGS3 ROS1 MBP BNC2 GRK7 MAML2 MKI67 PLA2G4F VSIG8 ACHE EPHX3 ERC2 KMO HMGCS1 CFAP77 SHROOM2 PDGFD TMC7 POU6F1 EPHA5 HIP1 DMTN FBXO43 MYCL LRRN1 PRPS2 AHRR LRRC17 LRRC3C

Column: mmc2.docx-0-Gene
Genes (8): CDK2 KLF5 BCL2 CDK1 ELOVL6 FABP4 PCNA LPL
